Paper: PMC7327976 (part 2 of 2)
Gene lists read by software from the paper's tables and supplementary files (Rummagene). Names were converted to human gene symbols, whatever the organism studied; row order is not kept.

Column: mmc9.xlsx-Sheet1-Gene
Caption: Multimedia component 9
Genes (110): PRB1, VGF, COL1A2, NPPA, PSG2, SCGB1A1, GREM1, STC2, OPRPN, ST8SIA4, ANTXR1, LRRC17, SULF1, POFUT2, LCN1, IL9R, SMR3A, AMELX, ALPG, SEMA3F, NTF3, SNED1, IL6ST, CYP4F2, FGG, LIPC, FN1, RNASE1, COLGALT2, TLL1, BRINP3, RBP4, SPP1, CCL1, MMP16, GH1, POFUT1, GPD2, NPPB, PSG5, LAT2, CADM3, PVR, CARM1, BCAN, GRIK2, IL24, F11, NRG1, IL5RA, LTBP4, MTCL2, MYL1, FLRT1, LAMA3, AMBN, GDNF, ROR1, INS, BMP1, EGFL7, FAT1, EFEMP1, SEMA3A, PCSK1N, IL18BP, IDUA, FOXRED2, IL33R, SIL1, FSTL4, C1S, IRAK3, SFRP1, MFAP5, CEL, F7, TEK, BACE2, SPARC, HPSE2, EMC10, ADAM12, PLA2G2D, SEMA4G, PDGFC, COL7A1, LAMA5, PMEL, PGC, SERPINE1, COL6A1, MMP11, CFD, PCSK1, CT55, PDGFA, C1QTNF3, CHGA, ARHGAP6, C1R, VEGFC, CXCL14, NRXN1, TRIM24, PDE11A, CHPF, GPX5, MMP19, CCL25

Column: mmc3.xlsx-up_in_ESRD-Symbol
Caption: Multimedia component 3
Genes (120): GM2A, GZMA, SDHB, ATG5, SIL1, THBS1, CALU, HMGB2, LGALS1, PLA2G7, NDUFB5, CD163, CTSC, ERP29, CD44, HNRNPA2B1, FBN2, PDGFC, CTSS, GUSB, AIMP1, RNASE6, CLEC11A, GZMK, PRNP, CFD, CD48, FKBP2, PRDX4, GNS, PHB1, CLEC2B, IL13RA1, S100A12, ATRN, LIPA, CD14, LRP1, HBEGF, DSE, PDIA6, HEG1, GRN, HMGB1, GZMH, TFRC, PDIA3, C1orf54, DNAJB9, ITGAL, MGAT4A, P4HA1, ANXA1, NLRP3, C3, CTSH, HSPA13, IGFBP7, CREG1, GOLM1, CEP57, DHX29, HSPA5, SDF2L1, CSF1R, S100A8, FCN1, RNASE2, NUCB2, CHPF2, ADAM9, CXCL8, CHST7, PTX3, HSP90B1, TXN, CMPK1, VEGFA, EREG, RCN2, KRT10, ANG, MRPL35, RETN, VCAN, TGFBI, LY96, CPVL, IRAK3, TPP1, GALNT1, ASGR1, FABP5, MRPS22, ANXA2, XCL1, CCNL1, NME3, PIBF1, CNPY2, IL15, IL7, ITGA4, ENDOG, C1QBP, CD160, NID1, PPIB, IL6ST, PIGK, HS2ST1, AGA, PSAP, MTHFD2, PLAUR, ASAH1, SMPDL3A, RNASE4, CXCL2, EBAG9

Column: mmc3.xlsx-up_in_ESRD-Gene_Symbol_-_human_HUGO_HGNC_Entrez_Gene
Caption: Multimedia component 3
Genes (121): HNRNPA2B1, RNASE6, GZMA, HMGB1, CSF1R, DHX29, RNASE2, NUCB2, LY96, CHST7, THBS1, PRNP, GALNT1, CEP57, C3, EBAG9, ENDOG, NME3, TGFBI, PTX3, CTSS, DSE, ASAH1, MRPL35, CTSC, CD163, RCN2, ANG, PDGFC, GATD3, IL13RA1, ANXA2, ANXA1, ASGR1, ADAM9, KRT10, HSP90B1, CPVL, HBEGF, CLEC11A, CD48, MTHFD2, HEG1, FKBP2, CD14, ITGAL, FBN2, CTSH, PRDX4, ERP29, HSPA5, HS2ST1, GNS, LIPA, NLRP3, PIBF1, FCN1, CNPY2, CCNL1, CMPK1, GM2A, NDUFB5, CHPF2, LRP1, IGFBP7, HMGB2, GRN, PHB1, ATRN, RNASE4, GOLM1, GZMH, PLA2G7, C1QBP, ITGA4, EREG, GUSB, CD44, TXN, P4HA1, ATG5, AIMP1, IL15, S100A8, IRAK3, SIL1, HSPA13, CXCL8, SMPDL3A, IL7, CREG1, C1orf54, CFD, LGALS1, GZMK, XCL1, AGA, PIGK, DNAJB9, PLAUR, PDIA6, SDF2L1, MRPS22, VCAN, SDHB, PSAP, PDIA3, TFRC, RETN, CALU, CLEC2B, MGAT4A, VEGFA, TPP1, FABP5, CD160, IL6ST, PPIB, S100A12, NID1, CXCL2

Column: mmc3.xlsx-down_in_ESRD-Symbol
Caption: Multimedia component 3
Genes (918): CATSPERG, FBN1, IL2, GPX3, SCG5, S100A13, KISS1, ADAM12, GALNT8, HAMP, CA11, CPE, VPREB3, GDF3, CNTN1, ACR, CCL24, FN1, CHI3L1, GKN1, CD209, STC2, FOXRED2, KLKB1, NRP1, DIPK2B, COL11A2, CEACAM1, LCAT, GH2, AMBP, LRRC32, CUBN, BCAN, GPLD1, PTPRF, FSTL4, GHRHR, SERPINE2, DNASE1, LIFR, HS6ST1, COL7A1, TGFB1, GSN, MUC3A, ANGEL1, SEMA3A, FGA, PVR, PLA2G2A, FGF6, CYP4F11, GLB1L, MEPE, CEACAM7, NPVF, COL11A1, PLA2G3, INHBB, CES3, ARSF, B4GALNT1, NRP2, SPP2, MBL2, PON1, GAST, SFTPC, CRHBP, EFNA2, IL18BP, ADAM22, IL11, CXCL14, GPC3, IGFBP6, ST8SIA2, CCL8, INSL5, ADM2, EGFR, CPB1, RAB36, INSL3, NENF, ODAM, CORT, USH2A, REG3A, TNFRSF11B, PDGFRL, MFAP3L, PTPRJ, PLAC1, LCN2, MAU2, KIR2DL4, CCL17, ECM1, KLK13, SERPINC1, B9D1, SPINK1, GUCA2B, VSTM4, KLK8, WNT2, MMP25, PTPRD, NPPC, AMELY, ITIH4, ALPL, TMPRSS11D, SDC1, CCDC134, PCDHA10, PSG11, PRB3, CEL, RDH11, ADAM28, CRISP3, ADAMTS5, CALCA, PAPPA, GRM5, PCSK1N, SHH, IL26, PSG2, AANAT, COL9A3, CXCL12, HHIPL2, GPX5, FASLG, ESRP1, CLPS, ACACB, IL36G, PXDN, F2, LAMA4, SERPINA1, FAT1, GGT5, PGLYRP4, IL25, IFNA5, FSHR, CHGB, INS, GAL, SOD3, CST1, TBL2, GRIK2, CYP2C8, CRHR1, SMR3A, APOF, GDF11, NDNF, P3H3, GLS, SPAG11A, C2CD2, SLAMF1, SPOCK3, LPO, NRXN1, SPARC, VWA1, IL5RA, FETUB, GNRH2, FOLR1, GGA2, METRN, ASCL1, KITLG, C1QTNF3, ANGPTL7, GPC4, PAX4, ERLIN1, OVGP1, PPIC, CHPF, COL2A1, WNT10B, IL9, ARHGAP6, CHGA, LIPC, LTA, NTNG1, CHIT1, TREH, SPON1, OCLN, SPINK4, EMCN, OMD, CTRL, IGFBP5, LFNG, LAMA5, CRHR2, COLGALT2, CPN2, PRSS21, INHBC, STC1, PAX2, ADAMTSL3, RNASE3, RBP4, PRELP, GFER, EDN1, BCKDHB, CXCL5, SCGB1D2, HSPG2, AGT, TSHB, ADAMTS12, DDX17, PLA2G5, CTSE, NPPA, INSL6, MEP1B, NXPH3, KL, IL36RN, CCL22, PYY, KLK1, BMP3, MIA2, PRSS3, FGF18, WFDC1, SCGB1A1, EFEMP1, FCMR, CPN1, PDGFA, IL1RAP, CD300A, SMPDL3B, COL4A4, ROR1, SEMA3G, CABP1, SOSTDC1, TNFRSF25, MET, NPTX2, BCHE, AHSG, RNASE1, PROZ, PODNL1, BMP2, ART3, CD40, POGLUT2, DPEP3, B4GALT4, IGFBP2, MGP, TIMP3, HCRT, B3GNT3, BACE2, SFRP1, IL17A, MPO, NRG2, OTOR, F11, TAGLN2, LIF, C1orf56, GDF15, NMB, SRPX2, ADGRA3, FCAR, ABHD18, EDN2, TLL2, TNN, AZU1, FGG, ANOS1, AEBP1, IL9R, LYPD1, COL4A6, CYP4F2, PMEL, PRG2, CARTPT, CEACAM8, KLK10, EDA, TBX10, MUC4, CFHR4, ELN, LRRC17, TGFB2, ERO1B, IL6R, AGER, CGA, FGF23, MR1, SNTB2, EPOR, FRAS1, CCL21, SPP1, GFRA4, CYP2J2, NAGLU, FGFBP1, FGL1, TFF1, MAP3K9, MSRB2, ELSPBP1, MSMB, RARRES2, IGFBP4, GAS6, CYP2E1, EMILIN1, ERVMER34-1, FJX1, PTPRZ1, HAPLN2, FBLN2, P3H4, AOC2, EMC10, ITIH2, CPA4, PSG6, ANGPT2, B4GALT1, SNED1, GP2, GFOD2, MFNG, SNCA, TFF2, SCT, PLA2G2D, NCAM1, PHLPP1, POFUT2, MMP2, IL1A, CDHR5, CHAD, SLIT1, AVP, TREM2, IL1R2, SERPINE1, ADAMTS9, DEFA6, CRLF2, FHOD3, GREM2, ADGRB1, WSCD2, SULF1, IL16, IDS, ADAMTS7, CCL19, LAMB3, ST3GAL2, CPB2, CRB1, HSPB6, DMP1, PF4, C1R, GYPB, COL17A1, TNFSF11, CT55, LIPG, MYL1, PROC, PIGR, HPSE2, GRIA3, ADGRE3, AMPD1, F10, KAZALD1, BRINP2, ALPI, COL9A1, TNXB, F12, MMP11, FGF21, ADAMTS2, KDM3B, ST8SIA4, COL5A1, CX3CL1, C6orf15, LALBA, PLG, PRLR, CHST5, GDNF, C8G, ISLR, GREM1, MFAP2, GDF5, VASH2, LILRA5, DBH, CSF3R, CASQ1, ADCYAP1, CLEC4M, IGF1, AMBN, ADAM18, CNPY4, CNTN5, LTF, CCL18, PAEP, AMELX, PAPPA2, MFAP5, LTBP2, ERN2, RLN1, MMP28, ALPG, UGT2B28, APOD, LTBP4, TNR, GABRA2, CELA3A, CMA1, OLFML2A, DEFA4, DKK1, IFNB1, MZB1, ENDOU, SLIT3, PAMR1, ERP44, ADAMTSL2, COL1A2, RCN3, HPR, COL6A1, REN, WNT1, CSHL1, IL4, AZGP1, IDUA, FCN2, F7, ADAMTS8, INTS3, CCL23, COL4A3, APOC3, MMP20, EPHB2, NTN1, MIA, BMP1, PSG5, BMP5, COL8A1, MUC1, CCN3, REG1A, NRCAM, TSHR, TPST1, FGFR3, CYP2B6, FGFR2, PLAT, NRG1, CLCA4, FRZB, BMP4, DKK4, TFPI2, COCH, PDGFRA, LAT2, BRINP1, PIGL, IL37, LYZL6, HABP2, HAPLN1, IZUMO4, HYAL1, TUB, FGFR4, OSM, PON3, TMPRSS2, CA6, GDF10, NTF3, FCN3, GSG1, SERPIND1, ACHE, SEL1L, PSG1, CST5, OPRPN, NID2, REG1B, SLURP1, PRSS2, THPO, FICD, KLK5, AGRN, BRINP3, KDM6A, NYX, CPA2, SUSD4, CD177, ELANE, IL22, APOH, IL3, MRPL2, INPP5A, PRSS50, PRL, SEMA3D, DEFB1, LAMB1, MLN, MATN1, ALKBH1, FGF3, VGF, APOM, ERAP1, SEMA3F, CCL25, INHA, EMID1, GFOD1, GDF7, GRP, NT5E, SERPINA6, ATAT1, FNDC4, GCG, KLK3, SFRP4, STX1A, LY6G5C, HRG, IL21, PNLIP, KLK14, C1QL1, QPRT, MUC5B, TPSD1, RARRES1, CADM3, MUC16, CHRDL1, ANTXR1, KREMEN2, COLQ, CCNA2, IL24, COL18A1, MMP13, SFN, FGF2, GAL3ST1, S100A7, EPCIP, LGI2, SCG2, GDF2, PRSS8, FMOD, OXT, SERPINH1, LOXL2, IFNA7, C1RL, NTS, PGLYRP1, PLXNB1, WNT5A, PLA2G2E, INSL4, APOA1, GPD2, HTN1, CELA2B, ANGPT1, CELA3B, SPINT3, REPS2, LCN1, NT5DC3, MMP27, TGFBR1, PCSK1, CA9, BGN, CACNA2D1, PRKD1, KIAA0319, WNT4, CSF1, TTR, NDP, NXPH4, TCN1, ALPP, C4BPA, CSF2RA, IGSF1, PTN, PLXDC1, DLG4, CCL1, ARTN, FGF17, HEXA, TFF3, SLC8A1, ABI3BP, PLA2R1, ITGB3, PRLH, MMP9, BMP7, NGLY1, CXCL11, COL14A1, MMP12, CSAD, SCGN, MUC5AC, CTRB2, DEFA5, F13B, CRP, NECTIN1, FAP, LAMB4, CPA3, SEMA4G, LBP, VEGFC, LAMA2, GH1, OPCML, ITIH5, RIC3, PDCD1LG2, CCN4, ANGPTL8, TULP1, WNT8B, ALAS2, MGAT3, ULBP2, RAB26, SLPI, IL17RB, NPPB, HS3ST1, CARM1, DNASE1L2, TGFA, APOE, CPA1, EFEMP2, CD24, MUC2, COL4A1, COL10A1, SCUBE3, TNFRSF1A, KLK2, IL19, CRISP1, VWA7, HRC, EFNA1, ACRV1, FGF1, EHF, LECT2, POLL, AOC3, SERPINA7, ORM1, B3GALT5, CASP4, LAMC2, TNFAIP6, LOX, APOC1, THBS4, WNT6, SERPINB5, TRIM24, CDSN, PDE11A, CSF2, OLFM1, PRB4, MMP17, GPC1, NPFF, FKRP, ANK1, LEFTY1, LAD1, DSCAM, NODAL, IL33R, COL1A1, MCF2L, DPT, CCN5, SAP30, IL36A, EXOG, THSD7A, TF, MTCL2, LGI1, GRM3, SNTB1, ACAN, P3H2, SEMA6C, TAC3, BMP6, KLK12, DHRS9, ITGBL1, SORL1, CHST1, C4BPB, TPO, SGCA, BMP15, MMP19, ST6GALNAC2, EDDM3A, PDIA2, SFRP5, ENTPD5, COL3A1, SFTPB, COMP, PLA2G2F, PGF, WFDC2, PSG9, TEK, IL7R, CAMP, B4GALT5, PCSK6, THBS3, DKK3, MEGF6, POFUT1, PI3, TG, TMPRSS11E, MASP1, CLCA2, CNTN2, ENPP3, IL5, CFHR2, PRTN3, IL1RN, DAO, EPO, FXYD3, AKR1B10, PPY, BPIFA1, CLUL1, CYP26B1, ADAMTS3, CSN2, LAMA3, MELTF, CDCP1, COL21A1, TNFSF14, COL19A1, TNFRSF11A, EDN3, CEACAM5, ADAMTS13, IMPG1, BMAL1, PGC, IFNA16, CFHR5, TINAGL1, POMC, MLXIPL, BMP8A, FKBP10, EPHA7, GIP, TGFB3, KLK11, FAM3A, NRTN, EGFL7, ABO, DNASE2B, CRH, KLHL11, FLRT1, SCRG1, MMP24, IL17RC, HGFAC, CHRD, THSD4, GHRH, SPARCL1, MMP16, CYP2C9, RBP3, ANGPT4, NLGN3, PTK7, ENOX1, COL9A2, GC, CCL13, PZP, AGRP, WIF1, C1S, NLGN4Y, SDHD, FLT4, COL4A2, PNLIPRP1, PSORS1C2, FBLN1, H6PD, COL5A3, GRIA4, FGF5, RAPGEF5, PDGFB, FGB, LAMA1, TLL1, NXPE4, ST6GALNAC5, ANGPTL2, C8A, FABP6, LIPF, CYP2C19, USP11, IFNW1, SMPD1, CXCL9, PTHLH, EGFL6, HPX, SCGB1D1, MASP2, NGF, ADAMTSL4

Column: mmc3.xlsx-down_in_ESRD-Gene_Symbol_-_human_HUGO_HGNC_Entrez_Gene_Gene_Symbol_-_mouse_Entrez_Gene
Caption: Multimedia component 3
Genes (924): LFNG, DNASE2B, WFDC1, SEMA4G, GRIA4, FCMR, PTK7, CYP2C19, NT5E, FCGR3B, ALPL, GIP, B4GALT5, CPA1, FGF3, REG3A, FGF6, B4GALNT1, LIFR, IL6R, FGF17, GAL, CD24, APOC3, MFAP3L, INHBB, BMP2, CYP2J2, KIR2DL4, TPSAB1, HS6ST1, EFNA1, IFNW1, STX1A, AMELY, ANGPTL2, MGAT3, KITLG, NAGLU, ANOS1, EPHB2, COL4A3, FLRT1, TNN, ARHGAP6, NGF, ABI3BP, EDN2, SPP2, ITIH5, COL10A1, EFNA2, NXPH3, OLFML2A, MMP11, HAPLN1, CGA, NYX, CRHBP, SRPX2, HS3ST1, GFRA4, TIMP3, CRLF2, MMP12, GLS, POFUT1, PLA2G2D, IFNB1, KLK10, NLGN3, PPY, HGFAC, FGL1, FBLN1, MEPE, USP11, OMD, GUCA2B, B4GALT4, TTR, PLA2G2E, CXCL9, IL24, FJX1, MMP13, COL21A1, SCT, BMP1, GAST, FGF21, F2, BMP5, KIAA0319, TNFRSF11B, LAT2, LIPG, CRB1, EXOG, LECT2, ASCL1, GHRH, CYP4F2, SCGB1D1, HHIPL2, NRG2, LTA, GLB1L, MYL1, ANGPTL7, PGLYRP4, PLAT, CSHL1, BRINP2, HCRT, CALCA, CLPS, PRSS50, CST5, REG1A, KDM3B, KLK2, ADAMTS5, LTBP4, RARRES1, IL1R2, IL17A, FICD, GPLD1, CHRD, QPRT, SULF1, SCUBE3, CHI3L1, PDGFRA, LIF, CEACAM7, NDP, CD40, CRISP1, IL9R, THBS4, HPR, GDNF, NGLY1, DNASE1, INSL3, PMEL, PAPPA, ELANE, AMPD1, NID2, CELA3B, CES3, LOXL2, WFDC2, ENPP3, INSL4, PDGFA, CPN1, EDN3, CD300A, EMID1, IL5, FCN2, GRM3, LAMA1, TPST1, MFAP5, WNT10B, PSG1, ERN2, CXCL14, EFEMP2, CA9, IMPG1, CSF2, GPC1, MGP, VWA1, PTPRD, PTN, AKR1B10, MUC5B, AZU1, GRIK2, PGF, CPA4, NRP2, LAMB4, B4GALT1, IL5RA, GABRA2, TMPRSS11E, CRHR2, GDF3, TFPI2, RAB36, SLIT3, CSH1, SPARCL1, PXDN, CFHR5, ALPP, COL1A1, BMP4, MASP1, MUC16, TFF1, EHF, KREMEN2, CADM3, TLL1, SERPIND1, ADAMTS9, IGFBP6, SPP1, TNFRSF25, CCL8, APOC1, KLK11, ADAM12, MMP9, BMP3, SEMA3A, SORL1, SDHD, IL3, FGF2, C4BPA, NCAM1, LAMC2, GDF5, PSORS1C2, FGFR2, TREM2, EDN1, ST6GALNAC5, IL36RN, WNT1, KDM6A, MEGF6, AVP, IGFBP2, B3GNT3, SNED1, ALPG, CHST5, EPHA7, CNTN2, SERPINB5, COL11A1, MLXIPL, CCL1, FGF18, SUSD4, PRG2, FBLN2, IL21, ADCYAP1, GAL3ST1, ADAMTSL2, MLN, AZGP1, FHOD3, GFER, NPTX2, NTNG1, CCL19, RBP4, CARTPT, ADAMTS13, LEFTY1, EGFL6, RCN3, BCAN, PNLIPRP1, CYP2E1, MMP20, MUC2, RBP3, ACACB, TFF3, RDH11, SCGB1D2, LTF, AOC3, DHRS9, GP2, SCRG1, SPINT3, IL4, KLKB1, MIA, APOD, CHAD, VASH2, MIA2, FGG, CUBN, KLK3, MR1, PRLH, FCAR, FKBP10, ADM2, AGRN, C1S, FGF1, POLL, PLA2G2A, SMPD1, CYP2C9, LBP, VWA7, KAZALD1, MMP16, ADGRE3, RLN1, ENOX1, SHH, RAB26, SLAMF1, NLGN4Y, PAMR1, HEXA, PHLPP1, GRP, CT55, ANGPT1, GFOD1, SCG5, PIGL, NRCAM, LAMA5, LY6G5C, COL1A2, RNASE3, IL1RN, SLC8A1, GHRHR, C1R, TNFRSF1A, INHBC, STC1, NRXN1, FOLR1, GC, MASP2, TFF2, INSL5, BMP8A, HYAL1, FLT4, IL18BP, DMP1, PDGFRL, COL19A1, CHPF, CLUL1, CCN1, INPP5A, APOF, NTF3, PON1, ERAP1, PLG, CST1, ST8SIA2, MMP27, IDS, TBL2, ERLIN1, COL9A2, IL9, AGT, IGFBP5, GH1, MUC4, LTBP2, TNFAIP6, CD209, AHSG, MUC3A, F7, TSHR, CAMP, KLK12, ADAMTS8, PAX4, GPC4, NODAL, BRINP1, ARSF, CPE, TAC3, TGFB1, COL9A3, CD177, BMP7, MAP3K9, CEACAM8, BCKDHB, PCSK6, COL11A2, KLK1, ART3, IL7R, APOH, BGN, LIPF, CYP4F11, COL3A1, KLHL11, PRSS8, PDIA2, SLURP1, SFTPC, EPCIP, GDF10, GCG, SEMA3G, ABHD18, SOD3, IL36A, PAEP, DPT, FMOD, PON3, ANK1, BACE2, B9D1, COLQ, IL33R, EGFL7, FGFR3, CTSE, C2CD2, CCDC134, HAPLN2, IGSF1, H6PD, IL1A, MATN1, PRB4, FGB, ENDOU, COMP, FNDC4, PLAC1, LRRC17, PRB1, MFNG, MAU2, NPPB, PLA2G3, TF, FKRP, CPN2, DEFA5, SFTPB, IL36G, GYPB, ANTXR1, CCL13, PSG5, PPIC, CLCA2, SFN, DNASE1L2, VGF, NRTN, TPSD1, TNFRSF11A, ANGPT2, PLA2G2F, LYZL6, NRP1, SCGB1A1, PRB3, APOM, NRG1, KLK14, THPO, AGER, BPIFA1, MMP28, CCN4, CCL24, EMCN, IL26, EPOR, EDA, USH2A, PRSS3, SERPINC1, S100A13, ACR, IL11, CNTN5, ADAMTS3, ATAT1, SPARC, TG, SAP30, DPEP3, PTPRZ1, BCHE, AMBN, SPINK1, ITGB3, CPA3, AMBP, IL37, COLGALT2, NTN1, IFNA5, IFNA7, WSCD2, THSD7A, B3GALT5, ITGBL1, ERP44, C1QL1, TMPRSS11D, MMP19, HRC, FCN3, REPS2, WIF1, PTHLH, SNTB1, TNXB, CXCL11, ALPI, TGFB3, PDGFB, COL4A1, DSCAM, REN, PROZ, CYP2A6, MFAP2, IL25, DEFA6, FN1, SERPINA1, FGA, TUB, PRSS2, PNLIP, HAMP, PAX2, LCN2, LAMB1, LGI2, GDF7, CRHR1, ADAMTS2, SNCA, CCN5, WNT5A, SLIT1, GKN1, PLA2G5, NDNF, ACHE, TULP1, MBL2, PSG9, CCL21, IL2, SFRP5, AEBP1, ACAN, PTPRF, CLCA4, FGF5, LCAT, CACNA2D1, CCL17, LILRA5, SERPINE2, CHRDL1, IDUA, LAMA3, FAM3A, PODNL1, IGLL5, CA11, CSF1, CFHR4, FASLG, VPREB3, POGLUT2, OLFM1, FRZB, AMELX, BRINP3, GDF15, VEGFC, CDCP1, ANGPTL8, CTRL, TPO, HPSE2, NMB, EPO, P3H3, PAPPA2, SEMA3D, LPO, CA6, NPFF, NPPC, SMR3A, LYPD1, AANAT, SFRP4, GGT5, WNT8B, EFEMP1, COCH, MPO, FXYD3, AGRP, COL4A6, MMP17, OXT, PTPRJ, PF4, OPCML, COL7A1, CXCL12, GFOD2, COL17A1, LOX, NENF, OVGP1, FGFR4, TGFBR1, C1orf56, C8G, WNT2, CX3CL1, CHST1, CLEC4M, MSRB2, PCSK1, GRM5, LIPC, CCL23, BMP15, TGFA, SEMA3F, MRPL2, P3H2, GGA2, CSN2, KL, DKK1, TNFSF14, FOXRED2, IZUMO4, IFNA16, PRELP, MSMB, CABP1, TAGLN2, ELN, TEK, MUC1, DDX17, INSL6, TGFB2, GPC3, RIC3, ADGRB1, APOE, ERO1B, MZB1, IL17RB, CDSN, MEP1B, ST8SIA4, OPRPN, F13B, BMP6, ARTN, PVR, NT5DC3, C1QTNF3, ABO, ADAMTS12, SERPINH1, PSG11, GPX3, CATSPERG, FRAS1, F10, S100A7, CEACAM5, ADAM22, TREH, WNT6, OTOR, CDHR5, CFHR2, SPON1, COL9A1, PSG6, LAMA2, ITIH2, WNT4, SNTB2, KLK8, LAMA4, VSTM4, SOSTDC1, SEL1L, CCL18, TCN1, DAO, ROR1, RNASE1, HRG, GRIA3, CHIT1, MELTF, CNTN1, P3H4, COL4A4, ALAS2, ERVMER34-1, GPX5, TNFSF11, C8A, HSPB6, CSF2RA, COL8A1, FBN1, GDF11, CCL22, ELSPBP1, CASP4, ISLR, LCN1, ITIH4, DEFA4, IL22, IL1RAP, SPAG11A, CHGA, DEFB1, CYP26B1, FGFBP1, PRSS21, DKK4, TRIM24, KLK13, NTS, IL19, PRTN3, GALNT8, MET, NXPH4, TINAGL1, CCL25, METRN, CPB1, LAMB3, ORM1, ANGEL1, EMILIN1, CORT, CTRB2, SPOCK3, LRRC32, COL2A1, PCSK1N, ALKBH1, ADAMTSL4, PRKD1, ADAMTSL3, TLL2, C4BPB, IGFBP4, MUC5AC, COL5A1, PRLR, PLXDC1, TMPRSS2, SFRP1, AOC2, ENTPD5, TNR, COL5A3, ACRV1, HABP2, GREM1, PIGR, PLXNB1, FAT1, REG1B, PGC, SERPINE1, CNPY4, ADAMTS7, CELA2B, NPVF, THSD4, GAS6, CARM1, CRP, SGCA, C6orf15, ADAM28, EDDM3A, COL14A1, HSPG2, KLK5, FSHR, FGF23, C1RL, LALBA, SCG2, MMP2, CSF3R, INS, LGI1, DKK3, SEMA6C, GPD2, PCDHA10, SCGN, RAPGEF5, INTS3, CXCL5, SLPI, PZP, NPPA, ODAM, GREM2, EMC10, FAP, CPB2, MMP25, ST3GAL2, DLG4, BMAL1, TBX10, F11, TSHB, PDE11A, PRL, ANGPT4, CPA2, INHA, CEACAM1, HPX, IGF1, NPIPB15, RARRES2, EGFR, ESRP1, DIPK2B, CEL, ST6GALNAC2, POMC, PYY, SPINK4, APOA1, FETUB, KISS1, SMPDL3B, THBS3, PI3, STC2, GNRH2, CHGB, MTCL2, CYP2B6, GH2, SERPINA7, GDF2, CRH, F12, FSTL4, ADGRA3, POFUT2, OSM, GSG1, SDC1, DBH, CYP2C8, COL4A2, ECM1, OCLN, IL16, LAD1, PROC, CELA3A, HTN1, COL6A1, NXPE4, NECTIN1, PDCD1LG2, MCF2L, MMP24, PLA2R1, ULBP2, CMA1, ADAM18, GSN, IL17RC, PGLYRP1, PSG2, CRISP3, SERPINA6, CSAD, UGT2B28, CASQ1, COL18A1, FABP6

Column: mmc3.xlsx-up_in_CKD-Symbol
Caption: Multimedia component 3
Genes (43): ADAMTS7, ARSJ, ADAMTS6, LAMB1, COL15A1, MSMB, F10, DKK3, HSP90B1, FGFR2, IGFALS, DMP1, GRIK2, ADAM23, F3, EDDM3A, OLFM1, PNPLA4, APCS, MUC7, S100A12, PSG9, TGFB2, CHST8, PLA2G5, COLEC11, ADAM9, AMBP, PGLYRP1, CELA2B, OGN, TUB, MMP13, MASP1, NRP2, SCARF1, LRP8, TNFAIP6, PIGL, PI3, ASCL1, FETUB, CGREF1

Column: mmc3.xlsx-up_in_CKD-Gene_Symbol_-_human_HUGO_HGNC_Entrez_Gene_Gene_Symbol_-_mouse_Entrez_Gene_KEGG
Caption: Multimedia component 3
Genes (44): FETUB, AMBP, DMP1, PLA2G5, CGREF1, APCS, PGLYRP1, NRP2, IGFALS, COLEC11, GRIK2, PI3, PNPLA4, COL15A1, CHST8, MUC7, EDDM3A, SCARF1, LAMB1, TUB, HSP90B1, ARSJ, TNFAIP6, F3, OLFM1, ADAM9, DKK3, TGFB2, PIGL, ADAM23, ADAMTS6, CELA2B, MASP1, ASCL1, FGFR2, LRP8, ADAMTS7, C3, MMP13, PSG9, F10, MSMB, OGN, S100A12

Column: mmc3.xlsx-down_in_CKD-Symbol
Caption: Multimedia component 3
Genes (52): MGAT4B, CLU, CPA3, ACR, STC2, GYPB, SPARC, SFTPC, MAP3K9, PF4, SPOCK3, NT5DC3, ISLR, FBLN1, FCAR, CHST10, DEAF1, MFAP3L, FGF6, MAGT1, EPHB2, SPON1, RCN2, HYAL3, MTCL2, QPRT, RAPGEF5, B4GALT1, BMP15, RSF1, IL24, CRISP1, PRLR, CRLF2, APOD, IL36RN, STX1A, LAMC2, ITGB3, PIGR, HILPDA, GABRA2, SOD3, INHA, LALBA, GREM2, PDGFRA, PDGFRL, POGLUT2, MRPL2, EDA, ID1

Column: mmc3.xlsx-down_in_CKD-Gene_Symbol_-_human_HUGO_HGNC_Entrez_Gene_Gene_Symbol_-_mouse_Entrez_Gene_KEGG
Caption: Multimedia component 3
Genes (54): RSF1, ISLR, LALBA, MGAT4B, SOD3, GABRA2, INHA, GREM2, PRB1, GYPB, FBLN1, CLU, ID1, FCAR, HYAL3, MFAP3L, CHST10, RAPGEF5, IL24, EDA, MAGT1, PRLR, NT5DC3, APOD, CPA3, STC2, ITGB3, ACR, PF4, B4GALT1, LAMC2, MTCL2, C6, SFTPC, SPON1, QPRT, MAP3K9, EPHB2, CRISP1, RCN2, PDGFRL, IL36RN, FGF6, BMP15, PDGFRA, CRLF2, SPOCK3, POGLUT2, DEAF1, HILPDA, SPARC, MRPL2, PIGR, STX1A
